Paper: PMC8695578
Gene lists read by software from the paper's tables and supplementary files (Rummagene). Names were converted to human gene symbols, whatever the organism studied; row order is not kept.

Column: 41467_2021_26472_MOESM4_ESM.xlsx-Fig_2g-Hugo_Symbol
Genes (28): KMT2D, ARID2, CREBBP, KEAP1, KDM6A, LRP1B, FAT1, EP300, SMAD4, BIRC6, PIK3CA, RASA1, TRRAP, HLA-B, CASP8, TP53, NOTCH1, RB1, HLA-A, FAT3, ASXL1, CDKN2A, MB21D2, FBXW7, MYH9, KMT2C, FAM135B, NSD1

Column: 41467_2021_26472_MOESM4_ESM.xlsx-Supp_Fig_6b-EMT_Pre-treatment; 41467_2021_26472_MOESM4_ESM.xlsx-Supp_Fig_6b-EMT_On-treatment
Genes (204): XPO5, CLEC14A, BNIP3, MARVELD2, PSMB7, NTMT1, SPINT1, IDO1, TFAP2C, PSMA7, SLC6A8, CCR5, CAVIN2, PYGL, ROBO4, NAP1L3, SNX24, PDGFRB, ADAM12, CNOT1, BMP6, ID1, GPC6, ANTXR1, GRHL2, TIE1, VWF, MTX1, TAGAP, LDHA, HLA-E, HTRA1, PALMD, MARVELD3, KRT17, COL3A1, ESRP2, SLC2A1, CXCL13, CCL5, KCTD11, BCL6B, IL2RG, DIPK2B, ATP8B1, PPARD, THBS2, ERBB3, BCAR1, ANGPTL4, TEAD4, FAP, SHE, AXL, AEBP1, MYCT1, CLDN4, HOMER1, CXCL9, NKG7, ALDOA, ADGRL4, LAG3, LOXL2, S100A10, ANLN, CA9, TPBG, PVR, SPOCK1, SLC16A1, ACVRL1, PGF, SYT11, POSTN, SPTB, ADAMTS12, GYPC, MSRB3, MAP7, INHBA, NME1, PLXNA2, GALNT3, CDS1, APLN, FN1, TPI1, FSTL1, ESM1, PGAM1, SPARC, GZMK, CD3D, COL4A5, VEZT, TPD52L2, VAPB, STAT1, ITGA11, B4GALT2, AK3, EDN1, CDC50B, CALD1, CIITA, PLAU, AP1G1, CD2, PRF1, LRP2BP, PLEKHG3, COL10A1, SULF1, CNRIP1, MNAT1, MRPL14, HHIP, MIF, CDH5, NID2, CTNND1, CXCL10, CMTM3, COL6A3, DYNC1LI2, ADORA2B, CDH2, GSS, P4HA1, HECW2, GZMA, FAM124B, HLA-DRA, COL8A1, BNC2, EMP3, EIF2S1, VEPH1, DPM2, CD3E, COL1A2, PSMD2, F11R, CXCR6, MYO5B, TIMM23, IRF6, PTGFRN, CDH1, MMRN2, HES2, COL5A2, GMFB, MMRN1, SLAMF6, ADAMTS2, RAN, DACT1, GZMB, OCLN, ANKRD9, PGK1, ANGPTL2, COL1A1, PFKFB4, BMX, PCOLCE, CXCL11, CGN, PTPRB, RNF24, LRRC15, COL6A1, RUVBL2, CORO1C, LDLR, PPP4R1, COL5A1, ITGAL, MMP2, FBN1, PMP22, EMCN, TEK, KDR, ESAM, OLFML2B, S100A3, PTPRC, RNPS1, MRPS17, CA12, PEAR1, SHANK3, VCAN, SLCO1B3, NUDT15, NDRG1, PDCD1, HOOK1, PRSS8, COL6A2, ESRP1
